Source: Rummagene, which extracts columns of genes from supplementary tables. Genes are given as human symbols even where the study used another organism, and not in the table's order.

Genes (7): COX7B CPS1 DHX57 GSTA4 REC8 RRS1 SI
Column: 12958_2023_1079_MOESM3_ESM.docx-0-Gene; 12958_2023_1079_MOESM4_ESM.docx-0-Gene
Caption: testis. The concrete data source from the HPA database was shown in Supplementary Tables **2**  Additional file 3: Supplementary Table 2. Immunohistochemical data of seven key genes in the HPA database

Genes (307): ACE ACTL7A ACTR5 ADAM2 ADAMTS5 AKAP1 AKAP3 AKAP4 AKR1A1 AKR1C3 ALDH1A2 ALDOC ANK2 ANLN ANXA1 AOX1 AP1M1 APH1B AREG ARHGDIB ARHGEF6 ASF1B ASPH ASRGL1 ATP1A3 ATP1A4 ATRX AURKAIP1 AURKC B2M B3GALT4 BAP1 BAZ1A BCL6 BDH2 BIRC5 BOLL BRD1 BRD9 BRIP1 BST2 C1GALT1C1 C1QA C1QB C1QC C6 C7 CAB39L CABYR CAMK4 CAPNS1 CAPZA2 CAPZA3 CASP4 CBX2 CCIN CCNA1 CCNA2 CCNB1 CCNB2 CCNE1 CCT6B CD36 CDC20 CDC25C CDCA3 CDKN3 CDO1 CENPE CENPF CEP55 CETN2 CETN3 CFB CHKA CKS2 CLIP1 CLPB CLTCL1 CNTN2 COL11A2 COL15A1 COL6A2 CPD CPEB1 CPSF1 CRAT CREM CRYAB CSNK2A2 CTSC CTSK CTSS CUL4B CYP11A1 CYP1B1 DAZL DBF4 DDX20 DDX25 DET1 DGAT1 DHCR24 DHCR7 DIAPH3 DKC1 DNAAF11 DNAH1 DNAH2 DNAH3 DNAH8 DNAI2 DNAJA4 DNAJB1 DNMT1 DPYSL3 DSN1 DTL DYNC2I2 DYNLRB2 DYNLT3 EDNRA EGF EHD1 EIF1AX EIF2AK2 EIF4E ELL ELOF1 EPB41L2 ESF1 ESPL1 ETNK2 EXOSC4 EXOSC9 F10 FABP4 FBXW5 FCER1G FHL5 FKBP6 FKBP8 FOXM1 GAK GALNT1 GALNT7 GAPVD1 GBP1 GBP2 GEMIN4 GFPT1 GINS1 GLA GLE1 GMNN GMPS GNA14 GNG2 GOT1 GPS2 GRB14 GSTP1 GTF2A2 H2AC6 HABP4 HDAC8 HERC6 HK1 HLA-DMB HLA-DPA1 HLA-DPB1 HMMR HNMT HSD11B1 HSD17B3 HSD17B6 HSPA1L HSPA2 HSPA4L IDE IFI27 IFI35 IFI44 IFI44L IFIT1 IFITM1 IFITM2 IFT122 IFT172 IFT57 IGF1 IL13 INPP1 INPP4B IQGAP1 ITGA6 ITPR1 ITPR2 KATNA1 KATNAL1 KATNAL2 KIF15 KIF17 KIF2C KPNA2 LAMA2 LIN7A LUM LYAR MAEL MAOB MAPK13 MAPT MCF2 MCM7 MDC1 MGAM MORF4L2 MOV10L1 MRPL34 MRPL39 MSH4 MSRB2 MTX1 MUC16 NCAPD2 NCAPG2 NCAPH NCKAP1 NDUFA5 NDUFA8 NEK2 NEK7 NFIB NFYA NR1H3 NUF2 NUP155 NUP214 NUP88 NUP93 ODAD1 ODF1 OGN OIP5 PARD6A PBK PCYT1B PCYT2 PDHA1 PDHA2 PFKP PIAS2 PIK3R1 PIWIL2 PLAT PLEKHO1 POLE POLH POLR2D PPP3CC PRC1 PRDX1 PRKAR2A PRKCZ PRKD1 PSMA8 PSMC3IP PSMD10 PSME4 PTP4A1 PTTG1 RAB11FIP2 RACGAP1 RAD21 RAD51 RANBP1 RBP1 RDX REC8 ROPN1L RPL26L1 RUVBL2 SFRP4 SGCA SGCE SHARPIN SLC1A3 SMC5 SMURF1 SNCA SPAG17 SPAG5 SPO11 SYCE1 TBC1D8B TBP TDP1 TNFSF13B TNP1 TOP6BL TRAF2 TSPO TXN UBE2O UBE2S WDR5
Column: 12958_2023_1079_MOESM9_ESM.xlsx-string_interactions_short-Detailed_information_of_protein-protein_interaction_network
Caption: analyzed using the STRING database. The protein–protein interaction (PPI) network included 443 nodes and 8**1**  Additional file 9: Supplementary Material 1. Detailed information of protein-protein interaction network

Genes (283): AP1S2 ATP1B1 BIRC5 BRPF1 C1QB C1QC C7 CAST CBX2 CCNA2 CCNB1 CCNB2 CCNE1 CCT8L2 CDC20 CDC25C CDCA3 CDKN3 CENPE CENPF CEP55 CETN2 CETN3 CFD CFH CIT CKS2 CLGN COL6A3 CPEB1 CTDSP1 CTSS CUL4B CYLC1 CYLC2 CYP1B1 CYP2C8 DET1 DHCR7 DIAPH3 DKC1 DNAH1 DNAH3 DNAH8 DNAI1 DNAI2 DNAJB1 DNALI1 DPYSL5 DTL DYNC2I1 DYNC2I2 DYNLT3 EGF EIF4E ELL ELL3 ENAH ESF1 ESPL1 EXOSC9 F8 FBXW5 FHL5 FOXM1 GAK GAPDHS GBP2 GEMIN4 GK2 GMNN GNA14 GNG2 GOT1 GPS2 H2AC6 HEXB HIF1A HK1 HLA-DPA1 HLA-DPB1 HLA-DQA1 HLA-DRA HMGCLL1 HMMR HPRT1 HSD17B3 HSD17B6 HSD3B2 HSPA1L HSPA2 HSPA4L HSPB8 HYLS1 IDE IFI27 IFI35 IFI44 IFIT1 IFITM1 IFITM2 IFITM3 IFT172 IFT57 IFT88 IGF1 IGFBP6 IL13 IL13RA2 INPP4B IPO13 IPO4 IQGAP1 ITGA6 ITPR1 ITPR2 KATNB1 KIF15 KIF17 KIF2C KLK13 KPNA2 LAMA2 LAMA4 LDHB LDHC LEF1 LIN7A LIPA LIPE LUM LYAR LYVE1 MAEL MAOB MAPRE3 MAPT MCM7 MDK MGAM MORF4L2 MOV10L1 MPST MR1 MRPL39 MRPS15 MUC16 NCAPD2 NCAPG2 NCAPH NCKAP1 NDUFA8 NDUFB11 NEK2 NFYA NHERF1 NRIP1 NUF2 NUP155 NUP214 NUP88 NUP93 OGN OIP5 OMD PAPOLB PBK PCID2 PCYT1B PCYT2 PDK1 PFKP PHOSPHO1 PIK3R1 PIWIL2 PKMYT1 PLCZ1 PLEKHO1 PLK2 PLK4 PLTP PMM1 POLE POLH POLR2D POLR3C PPFIA1 PPP2R5E PPP3R2 PRC1 PRKAA1 PRKAR2A PRKCZ PRKD1 PSENEN PSMA8 PSMD10 PSME4 PSMF1 PTP4A1 PTTG1 RAB11FIP2 RAB11FIP5 RAB18 RAB31 RACGAP1 RAD21 RAD51 RAD51AP1 RAD54L RANBP1 RBL2 RCAN2 RCC1 RDH10 RDX REC8 RHOC RIMS1 ROPN1L RPL39L RRS1 RSPH3 RUVBL2 SAP130 SAT1 SERPING1 SERPINI1 SI SMARCA1 SMARCA4 SMC5 SMURF1 SNAP23 SNCA SNUPN SNX2 SPA17 SPAG4 SPAG5 SPAG6 SPO11 SSPN ST6GALNAC2 STAG2 STARD10 STAT4 SYCE1 SYCP2 SYN3 TACC3 TBL3 TBP TBPL1 TDRD9 TDRKH TEX14 TGFBR1 THBS2 TIPE1 TKTL1 TNP2 TOP1MT TPD52L1 TPX2 TRAF2 TRIM28 TRIP13 TROAP TXN TXNIP TYMS UBE2S UBE2T USP2 VDAC1 WASF1 WDR1 WDR5 WDTC1 WEE1 WNT7A ZMYND10
Column: 12958_2023_1079_MOESM9_ESM.xlsx-string_interactions_short-Unnamed_1

Paper: PMC10029246
